Paper: PMC3984796
Gene lists read by software from the paper's tables and supplementary files (Rummagene). Names were converted to human gene symbols, whatever the organism studied; row order is not kept.

Column: 574261.f1.xlsx-Table_S4-underrepresenred_proteins
Caption: A total number of 389 unique proteins were identified and quantified by nLCMS/MS (Table S1). Out of the 389 proteins used for clustering, 154 proteins showed statistically significant abundance changes and are presented in Table S2. By the PLS model, 132 proteins significantly contributed to the FSGS patient/healthy control discrimination. These proteins are listed in Table S3. After applying an additional filter criterion, where only proteins with a fold change of 1.5 or higher were retained, 90 proteins remained, of which 20 proteins were upregulated (overrepresented) in disease state and 70 proteins were downregulated, or under-represented as shown in Table S4. The significant proteins discriminating FSGS and IgAN are listed in Table S5. After applying an additional filter criterion, where only proteins with a fold change of 1.5 or higher were retained, of 35 remaining proteins, 11 proteins were upregulated (overrepresented) in FSGS compared to IgAN patients and 25 proteins were downregulated, or under-represented (Table S6). Seventy-eight proteins were uniquely different between FSGS patients and healthy controls that are presented in Table S7. Gene set enrichment analysis yielded eight significant biological processes as shown in Table S8. The significant cellular components and molecular functions are listed in Tables S9 and S10. Pathway analysis using DAVID with the KEGG database showed two major pathways, “Complement and coagulation cascades” (p=2×107) and “lysosome” (p=8×104) (Table S11)  Click here for additional data file
Genes (43): ACTG1, AMBP, ANXA1, APOE, APOH, ARSA, AXL, BTD, CD44, CD55, CD59, CNTFR, CPQ, CUBN, DDAH2, FBLN5, FBN1, GAA, GGT1, GRN, HBD, HMCN1, KNG1, LEAP2, LMAN2, LTBP2, LUM, MUCL1, OSCAR, PIGR, PROCR, PTGDS, PVR, QPCT, REG1A, TFF1, TFF2, THRB, TPP1, VASN, VCAM1, VMO1, YIPF3
